Source: Rummagene, which extracts columns of genes from supplementary tables. Genes are given as human symbols even where the study used another organism, and not in the table's order.

Genes (2369): AADAC, AAK1, ABAT, ABCA2, ABCA7, ABCC3, ABCD1, ABCD2, ABCE1, ABHD12, ABHD17C, ABHD3, ABL1, ABRAXAS2, ACAA1, ACACA, ACACB, ACADM, ACADVL, ACD, ACE, ACMSD, ACOT12, ACOT4, ACP3, ACP5, ACSM1, ACSM6, ACTA1, ACTN2, ACTR2, ACVR1, ACVR2B, ACVRL1, ADAM10, ADAM15, ADAM17, ADAM8, ADAM9, ADAMTS13, ADAMTS9, ADAR, ADARB1, ADCY1, ADCY5, ADCY6, ADCY7, ADCY8, ADCYAP1, ADCYAP1R1, ADD1, ADD2, ADGRA2, ADGRB3, ADGRL3, ADGRV1, ADH1C, ADH7, ADM, ADORA1, ADORA2A, ADORA2B, ADRA1A, ADRA2A, ADRA2C, ADRB1, AFF4, AFG3L2, AGAP3, AGER, AGMAT, AGO2, AGO3, AGPAT1, AGR2, AGRN, AGT, AGTR2, AHNAK2, AHR, AIF1, AK5, AKAP13, AKAP6, AKAP8, AKAP8L, AKAP9, AKIRIN1, AKR1C1, AKR1C2, AKT1, AKT2, ALDH1A3, ALDH3A1, ALDH3B2, ALDOA, ALG10B, ALKAL2, ALKBH1, ALOX12B, ALPL, AMELX, AMFR, AMT, ANAPC10, ANAPC15, ANAPC2, ANAPC4, ANGPT1, ANGPT2, ANGPTL3, ANK2, ANK3, ANKRD1, ANKRD13A, ANKRD13B, ANKRD2, ANKRD54, ANKRD6, ANLN, ANO6, ANXA1, ANXA3, AP1G1, AP1M1, AP2B1, AP3D1, AP3M1, AP3S1, APBA1, APLNR, APOA1, APOA2, APOA5, APOBEC1, APOBEC3F, APOBEC3G, APOBEC3H, APOC2, APOC3, APOD, APOE, APOL4, APP, APPL1, APPL2, APRT, AQP1, AQP11, ARC, ARF6, ARFGEF1, ARFRP1, ARG1, ARG2, ARHGAP28, ARHGAP35, ARHGAP42, ARHGDIA, ARHGEF2, ARHGEF5, ARHGEF9, ARID4B, ARL2, ARL2BP, ARL6, ARL6IP1, ARNT, ARPC2, ARPC3, ARPC5, ARPIN, ARRB2, ARRDC3, ASAH2B, ASB1, ASCL1, ASF1A, ASIC1, ASPDH, ASPM, ASS1, ASTL, ATAD1, ATAD5, ATF4, ATG14, ATG7, ATM, ATOH1, ATP13A2, ATP1A1, ATP1A2, ATP1A3, ATP1B1, ATP2B2, ATP2B4, ATP5F1C, ATP5F1D, ATP5MF, ATP5PF, ATP6AP1, ATP6AP2, ATP6V0A1, ATP6V0C, ATP6V0D2, ATP6V0E1, ATP6V0E2, ATP6V1B1, ATP6V1C1, ATP6V1G3, ATP7A, ATP8A1, ATP8A2, ATRAID, ATXN1L, ATXN3L, ATXN7L3, AVIL, AVP, AVPR1A, AVPR1B, AXL, AZI2, B3GNT6, B4GALT2, B4GALT5, BAAT, BABAM1, BACE1, BAIAP2, BASP1, BATF, BAX, BBS1, BBS2, BBS4, BCAN, BCAP31, BCL2L1, BCL6, BCL9, BCL9L, BCO1, BCR, BCS1L, BDNF, BEX3, BGLAP, BLK, BLM, BLOC1S2, BMAL1, BMF, BMI1, BMP10, BMP2, BMP4, BMP5, BMP6, BMP7, BMPER, BMPR1A, BMPR1B, BMPR2, BOK, BORCS5, BPGM, BPIFB1, BRCA1, BRCC3, BRD4, BRSK2, BTBD7, BTK, BTN2A2, BTN3A1, BTN3A2, BTRC, C1QA, C1QBP, C1QL1, C1QTNF12, C1QTNF2, C1QTNF3, C3AR1, C5AR2, C9orf72, CA1, CABYR, CACNA1H, CACNG3, CACNG4, CACNG5, CACNG7, CACTIN, CADM1, CALCA, CALCOCO2, CALM1, CALM2, CALM3, CAMK2B, CAMKK2, CAMSAP1, CAMSAP2, CAMTA1, CAP1, CAPN2, CARD8, CARM1, CARMIL2, CATSPER2, CATSPERD, CAV1, CAV2, CAV3, CAVIN1, CBARP, CBFA2T3, CBLB, CBLN2, CCAR2, CCDC40, CCDC66, CCDC87, CCK, CCL1, CCL19, CCL26, CCL3, CCM2L, CCNB1, CCP110, CCR1, CCR2, CCR3, CCR7, CCR9, CCSAP, CCT2, CCT3, CCT5, CD19, CD1C, CD200R1, CD226, CD2AP, CD2BP2, CD320, CD3E, CD40, CD46, CD55, CD63, CD74, CD84, CD9, CD99L2, CDA, CDC14B, CDC25B, CDC42EP1, CDC42EP2, CDC45, CDCA5, CDH11, CDH13, CDH17, CDH19, CDH20, CDK2, CDK4, CDK5, CDK5R2, CDK5RAP1, CDK6, CDKN1A, CDKN1B, CDKN1C, CDKN2A, CDKN2C, CDKN2D, CDO1, CDON, CDSN, CDX4, CEACAM1, CEACAM6, CEBPA, CEBPB, CELA1, CELF1, CELF2, CELF4, CELSR3, CEMIP2, CENPV, CEP120, CEP162, CEP250, CERS2, CETN2, CFAP100, CFAP69, CFL1, CFL2, CFTR, CGAS, CGREF1, CHAC1, CHADL, CHCHD4, CHEK2, CHERP, CHFR, CHGA, CHGB, CHI3L1, CHMP1A, CHMP1B, CHMP2A, CHMP4B, CHN2, CHODL, CHORDC1, CHP2, CHPF, CHRD, CHRM3, CHRM4, CHRNA1, CHRNA3, CHRNA4, CHRNA5, CHRNA7, CHRNB2, CHST13, CHTOP, CHUK, CIB1, CIDEA, CIDEB, CIRBP, CISD2, CIT, CITED1, CLASP1, CLC, CLCA1, CLCF1, CLCN2, CLCN3, CLDN1, CLDN3, CLDN4, CLEC10A, CLEC16A, CLEC3B, CLIC2, CLIC4, CLIP3, CLN3, CLNS1A, CLPX, CLSTN1, CLSTN3, CLTC, CLU, CMA1, CMPK1, CMTM6, CNGA1, CNGB1, CNPY3, CNR1, CNTN4, COG3, COL11A1, COL14A1, COL1A1, COL20A1, COL3A1, COL4A2, COL4A4, COMP, COPS5, COQ4, CORIN, CORO1A, CORO1B, CORO1C, COX19, COX6A2, COX6C, COX7A1, CPB2, CPEB4, CPLX1, CPLX2, CPNE9, CPSF2, CPSF4, CPSF6, CPT1A, CPT1C, CPT2, CRABP2, CRAT, CRB2, CREB1, CREB3L4, CREBBP, CREBRF, CRH, CRHBP, CRHR1, CRK, CRKL, CRPPA, CRTAP, CRY1, CRYAB, CSAG2, CSF1, CSF1R, CSF3, CSGALNACT1, CSH2, CSK, CSMD1, CSNK1A1L, CSNK1D, CSNK1E, CSNK1G2, CSNK2A2, CSNK2B, CSPG4, CST9, CSTF1, CTBP1, CTC1, CTCF, CTH, CTNNA3, CTNNB1, CTNS, CTPS1, CTR9, CTSC, CTSG, CTSH, CTSL, CTSS, CTSV, CTSZ, CTTN, CUEDC2, CUL3, CUX1, CUX2, CX3CL1, CX3CR1, CXADR, CXCL1, CXCL10, CXCL12, CXCL13, CXCL14, CXCL8, CYB5D2, CYBA, CYBB, CYC1, CYGB, CYLD, CYP11B1, CYP1B1, CYP27A1, CYP27B1, CYP2A6, CYP2C8, CYP2C9, CYP2D7, CYP2J2, CYP2R1, CYP3A4, CYRIB, CYSLTR1, DAB1, DAB2, DAB2IP, DACH1, DACT3, DAG1, DAGLB, DAP, DAPK1, DAXX, DCHS1, DCLK3, DCN, DCTN1, DCUN1D1, DCUN1D3, DCUN1D4, DDAH1, DDAH2, DDC, DDIT3, DDT, DDX11, DDX39A, DDX3X, DDX6, DEDD2, DEFA4, DEFB1, DFFA, DGKB, DGKD, DGKH, DGKQ, DGUOK, DHFR, DHX36, DHX9, DICER1, DKK1, DLAT, DLC1, DLD, DLG2, DLG4, DLL1, DLX1, DMAC2L, DMBT1, DMC1, DMD, DMGDH, DMPK, DMRT1, DMRT3, DNAH11, DNAH7, DNAI2, DNAJB13, DNAJC19, DNASE2B, DNM2, DNMT3A, DOCK1, DPCD, DPH2, DPM1, DPM2, DPM3, DPYSL4, DRD1, DRD2, DRD3, DRD4, DSC1, DSCAM, DSP, DUSP1, DUSP10, DUSP19, DUSP22, DUSP7, DUSP9, DVL3, DYNLT1, E2F1, E2F4, E2F7, ECH1, ECI2, ECM2, EDA, EDAR, EDEM1, EDN1, EDN2, EDN3, EDNRB, EEF2, EFNA5, EFNB2, EGF, EGFR, EGR1, EGR3, EHD1, EHD2, EIF2AK4, EIF3C, EIF4E, EIF4EBP1, EIF4EBP2, EIF4G1, ELANE, ELK4, ELN, EMD, EME1, EML1, EML2, EMX2, ENAM, ENG, ENGASE, ENOPH1, ENPP1, ENPP3, ENTPD8, EPAS1, EPB41L3, EPG5, EPGN, EPHA1, EPHA4, EPHB1, EPHB2, EPHB3, EPHB4, EPHX2, EPM2AIP1, EPO, EPS8, EPS8L2, EPS8L3, EPX, ERAL1, ERBB2, ERBB3, ERBB4, ERCC1, ERCC2, ERCC6, EREG, ERFE, ERLIN1, ERMAP, ESPN, ESRP1, ESRRB, ETFA, ETS1, ETV6, EVL, EXOC3, EXOC3L4, EXOG, EXOSC2, EXOSC3, EXOSC6, EXOSC8, EXOSC9, EYA1, EYA2, EZH2, F12, F2, F2RL1, F7, FABP1, FABP4, FABP5, FABP9, FADD, FAF1, FAM107A, FAM20C, FAM91A1, FAN1, FANCC, FANCL, FAP, FARS2, FARSA, FAS, FASN, FAT4, FBN1, FBP1, FBXO6, FBXW11, FBXW7, FCER1G, FCGR3A, FCRL3, FDX1, FDXR, FEN1, FER, FERMT1, FERMT2, FFAR2, FFAR3, FFAR4, FGB, FGF10, FGF12, FGF13, FGF2, FGF21, FGF23, FGF4, FGF7, FGF8, FGF9, FGFR1, FGFR2, FGFR3, FGFRL1, FGG, FGGY, FHIT, FHL2, FHOD1, FIBIN, FIG4, FIGNL2, FIS1, FITM1, FKBP1B, FLG, FLOT1, FLT1, FMN1, FMNL1, FMO2, FMR1, FOSB, FOXB1, FOXC1, FOXE1, FOXF1, FOXG1, FOXJ1, FOXO1, FOXO3, FOXO4, FOXP1, FOXP3, FPGS, FPR2, FRS2, FSHB, FSHR, FSTL3, FTH1, FTL, FTSJ1, FTSJ3, FUS, FXYD1, FYN, FZD10, FZD3, FZD5, FZD9, G3BP2, G6PC1, G6PD, GABARAP, GABARAPL1, GABARAPL2, GABRR3, GAL, GALC, GALR2, GAMT, GAS6, GATA1, GATA2, GATA3, GATA4, GATA6, GATB, GATM, GBP1, GBX1, GBX2, GCC2, GCK, GCLC, GCM1, GCM2, GCNT4, GCSAM, GDF11, GDF15, GDF2, GDF3, GDNF, GEM, GFPT2, GGA1, GGNBP2, GGPS1, GH2, GHRHR, GHRL, GHSR, GIGYF2, GIPC1, GIPR, GJB6, GK2, GLI1, GLI2, GLI3, GLIPR2, GLIS2, GLRX, GLYAT, GML, GNA13, GNAI2, GNAQ, GNB4, GNG2, GNGT2, GNL3, GNPDA2, GNPTG, GOPC, GORAB, GOT1, GPC2, GPD1L, GPER1, GPHB5, GPHN, GPI, GPLD1, GPM6B, GPNMB, GPR15LG, GPR17, GPR183, GPR21, GPR37L1, GPR68, GPS2, GPX1, GRAMD1A, GRAMD4, GREM1, GRHL1, GRIK1, GRIK2, GRIN1, GRIN2A, GRIN3A, GRIP1, GRM6, GRPEL2, GRPR, GSDME, GSK3A, GSK3B, GSKIP, GSTM3, GSTO1, GSTP1, GSX2, GTF2A1, GTF2B, GTF2H3, GTPBP4, GXYLT1, GYS1, H1-1, H1-8, H2AX, H2BW1, H3-3A, H3C10, H3C12, H3C15, H4C11, HABP4, HAND2, HAS2, HAX1, HBB, HBG1, HBM, HCFC1, HCLS1, HCN1, HDAC1, HDAC2, HECW1, HEG1, HENMT1, HEPHL1, HERC1, HES3, HES5, HEXIM2, HEYL, HFE, HFM1, HGF, HIF1A, HINT1, HIP1, HK1, HK2, HLA-DPA1, HLA-DRB1, HLA-E, HLA-F, HLA-G, HLX, HMBS, HMG20A, HMGA2, HMGB1, HMGB4, HMGCR, HMGCS1, HMGCS2, HMGN2, HMOX1, HNF1A, HNF1B, HNF4A, HNRNPD, HNRNPU, HOXA11, HOXA3, HOXA5, HOXC11, HOXD10, HOXD11, HPCA, HPN, HPRT1, HRAS, HRG, HS6ST3, HSD3B1, HSF1, HSF4, HSFX3, HSP90AA1, HSP90AB1, HSPA1A, HSPA8, HSPB1, HSPH1, HTR1A, HTR1E, HTR2B, HTRA2, HTRA4, HTT, HUS1B, HYKK, HYOU1, ICA1L, ICAM1, ID3, ID4, IDE, IFI16, IFI44L, IFI6, IFNA13, IFNB1, IFNG, IFNK, IFNL4, IFNLR1, IFNW1, IFRD1, IFT172, IFT80, IGBP1, IGF1, IGF2, IGF2BP1, IGSF11, IHH, IL10, IL12B, IL13, IL1B, IL1R1, IL1R2, IL1RAPL1, IL2, IL20RB, IL23A, IL23R, IL33, IL33R, IL36B, IL36RN, IL4, IL4R, IL5RA, IL6, IL6R, IL7, IMPA1, IMPA2, IMPACT, ING2, INHA, INHBA, INHBC, INO80, INPP5A, INPP5D, INPP5J, INPP5K, INS, INSIG1, INSR, INTS2, INTS8, IPO7, IPO8, IQGAP1, IQGAP2, IRF1, IRF5, IRS1, IRS2, ISL1, ITCH, ITGA2, ITGA3, ITGA4, ITGA5, ITGAL, ITGB1, ITGB2, ITGB3, ITGB3BP, ITPKB, ITPR2, ITPR3, IVNS1ABP, IWS1, JAG2, JAK2, JAK3, JARID2, JMJD4, JMJD8, JPH4, JUN, KARS1, KAT2A, KAT6B, KATNB1, KCNC1, KCND2, KCNE5, KCNJ2, KCNJ4, KCNK3, KCNMB1, KCNMB2, KCNS1, KCNV2, KDM2B, KDM4A, KDM4C, KDM5B, KDM6B, KDR, KDSR, KERA, KIDINS220, KIF22, KIF25, KIF3A, KIF3C, KIF5B, KIF5C, KIFC1, KIR2DL4, KISS1, KIT, KLF4, KLF9, KLHL40, KLHL41, KLK2, KLK8, KLKB1, KLRC3, KLRG1, KMT2D, KRI1, LACTB, LAMA3, LAMA5, LAMB1, LAMB3, LAMTOR1, LARP1, LAS1L, LBP, LCAT, LCE1D, LCK, LCTL, LDB1, LDLR, LDLRAP1, LEMD2, LEP, LEPR, LEPROTL1, LFNG, LGALS1, LGALS3, LGALS9, LGMN, LHX1, LHX2, LIAS, LIF, LIG3, LIG4, LILRA2, LILRB1, LILRB2, LILRB4, LIPE, LMOD2, LMOD3, LNPEP, LOC102724197, LOC102724971, LONP2, LOX, LRFN3, LRFN5, LRIG2, LRP4, LRP5, LRP8, LRRC38, LRRC8E, LRRK2, LSM11, LTBP1, LTF, LY6G6D, LY86, LYN, LYPLA1, LYVE1, LYZL4, LZTS1, M6PR, MACROD1, MACROH2A2, MAGEA2B, MAGEA3, MAGI2, MAK, MALT1, MAMSTR, MAOB, MAP1A, MAP1S, MAP2, MAP2K2, MAP2K5, MAP3K7, MAP3K8, MAP3K9, MAP4K4, MAPK1, MAPK14, MAPK15, MAPK3, MAPK8, MAPKAPK5, MAPRE3, MARK2, MARVELD2, MATN3, MATN4, MBD3L1, MBL2, MBP, MBTPS2, MC4R, MDM2, ME2, MECP2, MEF2A, MEF2C, MEGF8, MEIOC, MEP1B, MESP1, METAP1, METRNL, METTL21C, METTL6, MFF, MGAT4B, MIA3, MICB, MICU2, MID1, MIF, MIS18BP1, MLH1, MLYCD, MMAA, MMP12, MMP20, MMP21, MMP28, MMP9, MNX1, MON2, MORC1, MORC3, MOS, MOSPD2, MPHOSPH10, MPP7, MRAP2, MRLN, MRPL18, MRPL52, MRPS16, MRPS7, MSH2, MSH3, MSI2, MSN, MSR1, MST1, MSTN, MSX1, MSX2, MT-CO2, MT-ND6, MT1E, MT1X, MT3, MTA1, MTAP, MTF2, MTFMT, MTM1, MTMR7, MTO1, MTOR, MVB12A, MYADM, MYB, MYBBP1A, MYBPC2, MYCN, MYH10, MYH6, MYO16, MYO1E, MYO3B, MYO7A, MYO9A, MYOG, MYOM1, MYOZ2, MYSM1, NAA10, NAA15, NADK, NCBP2, NCF1, NCK2, NCKAP1, NCKAP1L, NCOR1, NCR3, NCSTN, NDC80, NDEL1, NDFIP1, NDN, NDUFAB1, NDUFAF5, NDUFS1, NDUFS7, NEBL, NECTIN2, NEDD4, NEDD4L, NEFL, NEGR1, NEK2, NEK3, NEK6, NELFB, NELFCD, NET1, NETO1, NEU3, NEUROG1, NF1, NFE2L1, NFE2L2, NFKBIZ, NHERF1, NIBAN2, NIM1K, NIPBL, NKD2, NKX2-2, NKX2-6, NKX6-1, NLGN1, NLGN3, NLRC3, NLRP10, NLRP3, NLRP6, NME1, NME2, NME3, NME5, NMT1, NMU, NMUR1, NNT, NOC2L, NOD1, NODAL, NOG, NOP2, NOP53, NOS2, NOS3, NOTCH1, NOTUM, NOX1, NPAS4, NPB, NPC1L1, NPHP1, NPNT, NPPA, NPPB, NPPC, NPR1, NPR2, NPR3, NPRL2, NPRL3, NPTXR, NPY5R, NQO1, NR1D1, NR1H2, NR1H4, NR1I2, NR4A1, NRARP, NRCAM, NRDC, NRG3, NRP1, NRXN1, NRXN2, NSD3, NSMCE1, NSMCE2, NT5C2, NT5C3A, NT5M, NTF3, NTF4, NTN1, NTNG2, NTRK2, NTRK3, NUCKS1, NUDT1, NUDT12, NUDT16, NUDT3, NUDT5, NUF2, NUMA1, NUMBL, NUP160, NUP205, NUP35, NUP42, NUP54, NUP62, NUP98, OGG1, OLFM1, OLIG2, OLIG3, OMA1, OPA1, OPN1MW, OPRK1, OPTN, OR52J3, OR56A1, OR56A4, ORM1, ORMDL2, ORMDL3, OSBP, OSBPL8, OSR2, OTOP1, OTUB1, OXT, OXTR, P2RX4, P2RX7, P2RY13, P2RY14, P4HA1, PABIR1, PABPC1, PAEP, PAF1, PAFAH1B1, PAM, PAM16, PANX1, PANX2, PARK7, PARM1, PARN, PARP1, PARP12, PARVB, PASK, PATL1, PAX2, PAX8, PAXIP1, PAXX, PBK, PCDH12, PCDH15, PCGF5, PCK1, PCM1, PCOLCE2, PCSK2, PCSK9, PDCD10, PDCD4, PDE10A, PDE1B, PDE2A, PDE4D, PDE6C, PDE8A, PDGFB, PDGFRA, PDIA5, PDK1, PDK3, PDLIM5, PDPK1, PDPN, PDX1, PDXP, PDZD7, PECAM1, PELO, PER2, PER3, PEX5L, PF4, PFKFB1, PFKFB2, PFKM, PFN2, PGC, PGLYRP3, PGR, PHB2, PHF2, PHKG1, PHOSPHO1, PIAS1, PIBF1, PICALM, PID1, PIK3C3, PIK3CA, PIK3CD, PIK3CG, PIK3R4, PIM2, PINK1, PIP5KL1, PITPNB, PKD1, PKD1L1, PKD2, PKHD1, PKLR, PKN1, PLA2G12A, PLA2G2A, PLA2G2F, PLA2G4A, PLA2G4E, PLA2G5, PLA2G6, PLA2G7, PLA2R1, PLB1, PLCB1, PLCB3, PLCE1, PLCG1, PLCL2, PLD6, PLEK, PLK1, PLK2, PLK3, PLPP5, PLPPR5, PLXNA3, PLXNC1, PML, PMPCA, PMVK, PNKP, PNP, PNPLA8, PODXL2, POLD1, POLD4, POLE, POLG2, POLR1B, POLR1E, POLR1H, POLR2A, POLR2B, POLR2G, POLR2J, POLR3C, POLR3D, POLR3G, POLR3H, POLR3K, POU1F1, POU3F1, POU3F2, PPA2, PPARA, PPARG, PPARGC1A, PPARGC1B, PPAT, PPIA, PPP1CC, PPP1R13B, PPP1R14B, PPP1R14D, PPP1R15A, PPP1R16B, PPP1R17, PPP1R35, PPP1R36, PPP1R3B, PPP1R3D, PPP2R5B, PPP2R5E, PPP3CC, PPP3R1, PPP6R1, PRCP, PRDM9, PRDX1, PRDX2, PRDX3, PRDX4, PRELID1, PRG3, PRIM1, PRIMPOL, PRKAA1, PRKACA, PRKACB, PRKACG, PRKAR2A, PRKCD, PRKCE, PRKCH, PRKCQ, PRKD1, PRKDC, PRKG1, PRKN, PRL, PRMT3, PRMT5, PRNP, PROS1, PRSS3, PSAT1, PSEN1, PSENEN, PSIP1, PSMA1, PSMA3, PSMA6, PSMA8, PSMC4, PSMD14, PSMD9, PSME4, PSMG2, PTEN, PTGER1, PTGFR, PTGIS, PTGS2, PTHLH, PTK2B, PTN, PTP4A3, PTPN1, PTPN11, PTPN12, PTPN2, PTPN22, PTPRC, PTPRS, PTPRU, PTTG2, PUM1, PYDC1, PYDC2, PYGO2, RAB10, RAB11A, RAB11B, RAB11FIP2, RAB15, RAB23, RAB29, RAB3GAP1, RAB3GAP2, RAB7A, RAB7B, RABEPK, RAC1, RAC2, RACGAP1, RACK1, RAD17, RAD21, RAD51, RAD51AP1, RAD9B, RAI1, RAMP1, RAMP2, RAMP3, RANBP2, RANGRF, RAP1A, RAPGEF1, RAPGEF2, RAPSN, RARA, RARG, RASGRP1, RBBP4, RBM14, RBM20, RBM24, RBM4, RBMXL1, RBP4, RBPJ, RC3H2, RCC1, RDH10, REC8, RELA, RELN, REM2, REN, RFC2, RFC4, RFFL, RFK, RFLNA, RFX6, RGCC, RGN, RGS2, RGS4, RHAG, RHOA, RHOU, RIDA, RIGI, RIMS2, RIMS4, RIOK2, RIPK1, RIPK2, RIPK3, RIPOR2, RNASE3, RNASEL, RNF115, RNF169, RNF207, RNF216, RNF41, RNF5, RNF8, ROBO2, ROCK1, ROCK2, ROMO1, RPA2, RPA4, RPGRIP1, RPL10A, RPL12, RPL13A, RPL26, RPL7A, RPS27A, RPS3, RPS6KB1, RPS6KB2, RPS8, RPTN, RPTOR, RRAGD, RRM1, RRP7A, RUFY4, RUNX1, RUVBL2, RYR1, S100A7, S1PR1, SAA1, SALL3, SAPCD2, SAR1A, SASH1, SASH3, SATB2, SCARA3, SCARF1, SCD5, SCFD1, SCG2, SCGN, SCLT1, SCN1B, SCN3A, SCN3B, SCN5A, SCN8A, SCUBE3, SDC4, SDCBP, SDHAF2, SDR16C5, SEC13, SEC14L2, SEC24B, SEC24C, SEC31A, SELE, SELL, SELP, SEMA3D, SEMA4B, SEMA4F, SEMA4G, SEMA5A, SEMA6A, SEMA6B, SEMA6C, SEMG2, SERAC1, SERINC1, SERPINA12, SERPINB7, SERPINE1, SESN3, SETD2, SFRP1, SFRP2, SFRP4, SGIP1, SGK2, SGO1, SH2B2, SH3GLB1, SH3PXD2B, SH3RF2, SHANK1, SHANK2, SHANK3, SHH, SHISA6, SHISA9, SHLD1, SHLD3, SHMT2, SHOX2, SHROOM3, SHTN1, SIAH3, SIGIRR, SIK1, SIRPB1, SIRT2, SIRT3, SIX1, SIX2, SIX3, SKI, SKIC8, SKP2, SLAMF8, SLBP, SLC12A2, SLC12A3, SLC16A14, SLC16A3, SLC17A3, SLC17A8, SLC18A3, SLC1A1, SLC1A5, SLC26A2, SLC26A3, SLC26A4, SLC26A6, SLC27A1, SLC27A2, SLC27A4, SLC29A1, SLC2A2, SLC30A4, SLC30A9, SLC34A1, SLC34A2, SLC35B3, SLC35D2, SLC36A1, SLC38A6, SLC38A7, SLC39A10, SLC39A3, SLC39A4, SLC39A6, SLC45A2, SLC46A2, SLC4A11, SLC51B, SLC6A1, SLC75A1, SLC7A11, SLC9A1, SLC9A6, SLC9B2, SLIT2, SLITRK1, SLITRK6, SLX4, SMAD3, SMAD4, SMAD7, SMARCA4, SMC1A, SMC3, SMCHD1, SMDT1, SMG1, SMOC2, SMPD3, SMPD4, SMPDL3A, SMYD1, SNAI1, SNAI2, SNAP29, SNAP47, SNCA, SNF8, SNRPD3, SNUPN, SNW1, SNX10, SNX5, SOCS1, SOCS3, SOCS5, SOCS7, SOD1, SOD3, SORBS1, SORBS3, SOS1, SOX1, SOX10, SOX11, SOX2, SOX21, SOX5, SOX9, SP3, SPAG11B, SPART, SPEM3, SPI1, SPICE1, SPINT1, SPIRE2, SPN, SPO11, SPON1, SPON2, SPPL3, SPRY1, SPRY2, SPRY3, SPTBN4, SPTSSB, SRARP, SRC, SREBF2, SREK1, SRF, SRI, SRPX2, SRR, SRSF1, SRSF12, SRSF6, SRSF9, SSH1, SSTR2, SSTR4, ST6GAL1, STAC3, STAG2, STAM2, STAMBP, STAMBPL1, STAP1, STAR, STARD3NL, STAT1, STAT5A, STAT6, STK11, STK25, STK39, STOM, STOX1, STRA6, STRC, STT3A, STUB1, STX1A, STX1B, STXBP1, STXBP2, SUFU, SULF1, SUMO1, SUN2, SUN5, SUPT16H, SVIL, SWAP70, SWSAP1, SYCE2, SYCP3, SYK, SYNE1, SYNGAP1, SYNPO2L, SYPL2, SYS1, SYT1, SYT10, SYT2, SYT9, SZT2, TAC1, TACC3, TAF11, TAF12, TAF1D, TAF1L, TAF9, TAMM41, TARDBP, TAS2R42, TBC1D20, TBC1D32, TBK1, TBL1XR1, TBX1, TBX5, TBXT, TCF7L2, TCHP, TCIRG1, TCN2, TDRD9, TENT2, TENT4B, TERF2IP, TERT, TESC, TESPA1, TET2, TEX12, TFAP2A, TFB2M, TFG, TFRC, TGFB1, TGFB2, TGFBR1, TGM2, TH, THBS1, THBS4, THEM5, THOC5, THRAP3, THUMPD3, THY1, TIA1, TICAM1, TIGIT, TIMM13, TIPARP, TIPIN, TIRAP, TJP2, TLK2, TLR2, TLR4, TLR6, TLR7, TLX3, TM9SF1, TMED10, TMED2, TMEFF2, TMEM100, TMEM115, TMEM131L, TMEM59, TMEM64, TMEM65, TMEM79, TMSB15A, TMSB4X, TMTC3, TNF, TNFAIP3, TNFRSF13C, TNFRSF1A, TNFRSF21, TNFSF13B, TNFSF14, TNFSF4, TNIK, TNIP1, TNNI1, TOB1, TOE1, TOMM20, TOMM34, TOMM7, TOP2B, TOPBP1, TOPORS, TP53, TP53BP1, TP53BP2, TP53RK, TP63, TPH2, TPK1, TPR, TRAF2, TRAP1, TRARG1, TRDN, TREML4, TREX1, TRIM13, TRIM14, TRIM28, TRIM37, TRIM59, TRIM6, TRIM71, TRIM8, TRIOBP, TRMT1, TRMT61A, TRMT61B, TRPM4, TRPV2, TRPV4, TSC1, TSC2, TSPAN32, TSPO, TSR1, TTBK1, TTBK2, TTK, TTLL3, TUBG1, TUBGCP3, TUSC2, TUT7, TWIST1, TXNIP, TYR, TYRP1, TYSND1, U2AF2, UBASH3B, UBB, UBE2B, UBE2D2, UBE2D3, UBE2D4, UBE2E2, UBL4B, UBQLN1, UBQLN2, UBTF, UBXN1, UBXN2A, UCN, UCN3, UFL1, UHMK1, UNC119B, UNC13B, UPRT, USP14, USP17L2, USP17L22, USP19, USP25, USP4, USP45, USP9X, UST, UTY, VAMP3, VAMP4, VANGL2, VASN, VAT1, VAV3, VCAM1, VCAN, VCP, VEGFD, VMA22, VPS11, VPS13A, VPS13C, VPS25, VPS33B, VPS37B, VPS39, VPS41, VPS4B, VSTM2L, VWA2, WASF2, WASL, WBP2, WDPCP, WDR35, WDR36, WDR4, WDR45, WDR72, WDR81, WEE2, WFIKKN1, WIZ, WNT1, WNT10A, WNT10B, WNT3A, WNT4, WNT5A, WNT7A, WNT9A, WNT9B, WT1, WWC1, WWP2, XCL1, XPC, XRCC3, XRCC5, XRCC6, XRN1, XRN2, YAP1, YTHDF2, YWHAB, YWHAE, YWHAH, YWHAQ, ZBTB1, ZBTB18, ZBTB20, ZBTB7B, ZC3H12A, ZC3H14, ZCCHC3, ZDHHC19, ZEB2, ZFAND5, ZFP36, ZFPM1, ZFPM2, ZMPSTE24, ZMYND10, ZNF263, ZNF277, ZNF385A, ZNF513, ZP3
Column: bt-30-1-98-supple2.xlsx-GO_BP-POLR2G

Paper: PMC8724844 (part 11 of 138)
